Paper: PMC9655752
Source: Rummagene, which extracts columns of genes from supplementary tables. Genes are given as human symbols even where the study used another organism, and not in the table's order.

Column: ijerph-19-13828.nxml--Indicator
Caption: 0.001; d = 1.597, large and TS45 (p < 0.001; d = 3.032, large) (**Table 4**)  Values of GPS indicators and RPE for MD-1 during the three weeksTDLSDMSDHSDSPRACCDECRPE
Genes (5): SPR, DNASE1L3, CHST3, RPE, PTEN
